Gene lists read by software from the paper's tables and supplementary files (Rummagene). Names were converted to human gene symbols, whatever the organism studied; row order is not kept.

Genes (321): A1BG, A2M, ACAN, ACTA2, ACTB, ACTN1, ADAMTS13, ADAMTSL2, ADAMTSL4, ADGRF5, ADGRG6, ADH4, AFM, AGT, ALB, ALDOA, ALDOB, AMBP, ANG, ANGPTL6, ANTXR2, APCS, APMAP, APOA1, APOA2, APOA4, APOA5, APOB, APOC1, APOC3, APOC4, APOD, APOE, APOF, APOH, APOL1, APOM, ATRN, AZU1, BCHE, BLVRB, BTD, C1QA, C1QB, C1QC, C1R, C1S, C3, C4A, C4B, C4BPA, C4BPB, C5, C6, C8A, C8B, C8G, C9, CA1, CALR, CCL18, CD44, CD5L, CDH1, CETP, CFH, CFHR1, CFHR2, CFHR3, CFHR4, CFI, CFL1, CFP, CHAD, CLEC3B, CLU, COL18A1, COL6A1, COL6A3, COLEC10, COLEC11, CORO1A, CP, CPB2, CPN1, CPN2, CRISP3, CRP, CRTAC1, CSF1R, CST3, CTSG, CTTN, DBH, DCD, DEFA1, DPP4, DSTN, EEF1A1, EFEMP1, ELANE, ENO1, F10, F11, F12, F13A1, F13B, F2, F5, F9, FAP, FBLN1, FBLN5, FCGBP, FCN2, FCN3, FERMT3, FETUB, FGA, FGB, FGFR1, FLNA, FLT4, FN1, FSTL1, FUT1, GAPDH, GC, GLIPR2, GNPTG, GP1BA, GP5, GP6, GPLD1, GPNMB, GPX3, GSR, H2AC6, H2BC5, H4C13, HABP2, HBA2, HBB, HBD, HEG1, HEXB, HGFAC, HLA-A, HNRNPF, HP, HPR, HPSE, HPX, HRG, HSP90AA1, HSP90B1, HSPA5, HSPG2, HYOU1, IGFBP1, IGFBP2, IGFBP3, IGFBP4, IGFBP5, IGFBP6, IGK, IGL, IGLL1, IHH, INHBE, ISLR, ITGA2B, ITIH1, ITIH2, ITIH3, ITIH4, ITLN1, JCHAIN, KLKB1, KNG1, KRT1, KRT10, KRT14, KRT16, KRT2, KRT5, KRT8, KRT81, KRT9, LBP, LDHA, LGALS3BP, LPA, LRG1, LRP1, LTBP1, LTF, LYZ, MADCAM1, MAN1A1, MAN2A1, MARCO, MASP1, MASP2, MBL2, MED30, MGP, MMP2, MMRN1, MPO, MST1, MYH9, MYL6, NCAM1, NEO1, NID1, NID2, NOTCH3, OAF, OGN, OIT3, ORM1, ORM2, P4HB, PAPLN, PARVB, PCOLCE, PCSK9, PDLIM1, PF4, PF4V1, PFN1, PGLYRP1, PGLYRP2, PIGR, PKM, PLA2G7, PLEK, PLG, PLTP, PLXNB1, PON1, PON3, POSTN, PPIB, PRDX2, PRDX6, PRG2, PRG4, PROS1, PROZ, PRTN3, PSAP, PTGDS, PTPRG, QSOX1, RAB11A, RAC2, RAP1B, RARRES2, RBP4, RELN, RNASE1, RNASE4, RNH1, S100A12, S100A4, S100A8, S100P, SAA1, SAA2, SAA4, SELENOP, SERPINA1, SERPINA10, SERPINA11, SERPINA3, SERPINA4, SERPINA5, SERPINA7, SERPINC1, SERPIND1, SERPINE1, SERPINF2, SERPING1, SHBG, SLC4A1, SLC7A4, SNCA, SPARCL1, SPP2, SRCAP, SSC5D, STOM, SVEP1, TF, TGFB1, TGFBI, THBS1, THBS4, TLN1, TMSB4X, TNC, TNN, TNXB, TPM1, TPM3, TPM4, TREML1, TUBA3C, TUBA4A, TUBB1, TXN, VCAM1, VCL, VIM, VMO1, VTN, VWF, WRAP73, YWHAZ
Column: 12974_2025_3446_MOESM2_ESM.xlsx-Sheet1-Unnamed_2

Paper: PMC12042548
